Paper: PMC10793200 (part 1 of 2)
Gene lists read by software from the paper's tables and supplementary files (Rummagene). Names were converted to human gene symbols, whatever the organism studied; row order is not kept.

Column: crc-23-0275-s04.xlsx-Biotin_K_Sites-Gene_names
Genes (21): BRWD1, CASD1, CCDC175, CENPF, CFAP100, CGNL1, FASN, FLNA, HSPA5, HYOU1, KMT2D, NRAP, PDIA3, PIAS4, PNPLA6, RPN1, RRM1, S100A6, STOX2, TTF2, UCHL1

Column: crc-23-0275-s05.xlsx-HT1080_WTvPKO-HT1080_pers_and_minP_Ctrl_vs_target_Wnt_adj_p_0_4_greater_in_Wnt_than_control
Genes (273): AAK1, AAR2, ABCB6, ABCD3, ADD1, ADNP, AGPS, AHNAK2, AKAP10, AKAP13, ALG1, ALG5, ANKRD28, ANLN, AP3B1, ARFIP1, ARMC8, ASCC1, ASNS, ASPH, AURKA, AVL9, BOD1L1, BRD4, BTAF1, CA12, CAMK2G, CCDC22, CCDC47, CDC23, CDC27, CDC42BPB, CENPF, CEP131, CEP170, CHD4, CHD8, CIAO1, CKMT1A, CLPB, CLPTM1L, CNOT12, COG2, COG5, COL4A2, COLGALT1, CRIP2, CRK, CRTC3, CSNK1A1, CSNK1D, DDX20, DHRS2, DHX36, DLG5, DMAC2, DNAJC13, DOCK10, DOCK7, DPM1, DSG2, DST, DTX3L, DTYMK, DVL2, ECHDC1, ECM1, ECSIT, EDC3, EIF2AK2, EIF2B4, EIF4E2, ELP4, ELP5, ENY2, EPG5, EPS15L1, ETS1, EXOC1, EXOC2, EXOSC3, EXOSC4, FADS2, FAM50A, FAM91A1, FASTKD4, FASTKD5, FHOD1, FLII, FPGS, FRYL, GAPVD1, GEMIN4, GEMIN5, GIT1, GOLGA3, GOLGB1, GPHN, GPN1, GTF2F1, HAUS6, HIKESHI, HLTF, HOMER3, IFIT5, INTS1, IQGAP3, ITGB5, ITPR3, JAK1, JMJD1C, KDM3B, KEAP1, KIF20B, KIF23, KIF2A, KIF4A, KPRP, LACTB2, LARS1, LIMD1, LRBA, LRWD1, LYPLA2, MACF1, MAGEA12, MAP2K3, MBD3, MCTS1, MGST3, MIB1, MICAL2, MIDEAS, MIMS1, MLH1, MOCS3, MPRIP, MRPL24, MRPL34, MRPL38, MRPS12, MRPS23, MRPS9, MRTFB, MTCH1, MTOR, MTX1, MX1, MYL1, MYO1E, NAV1, NCK1, NDUFA12, NDUFA6, NEDD4, NEDD4L, NEK7, NEK9, NELFCD, NSDHL, NT5C2, NTPCR, OCIAD2, OSBPL8, OSBPL9, P4HA2, PAPOLA, PCID2, PDP1, PIBF1, PICALM, PIK3C3, PIK3R4, PIP4K2C, PLEKHA5, PLK1, PLOD1, PLOD2, PLOD3, POLD1, POR, PPFIBP1, PPP6C, PRIM2, PRPSAP1, PRSS23, PTPN14, PTPRF, PURA, PURB, PXN, RAI14, RARS2, RASAL2, RELCH, RFC1, RFLNB, RNF40, RNGTT, RPAP1, RPAP3, RPS17, RPS6KA3, RTN3, S100A10, S100A7, S100A8, S100A9, SART3, SCCPDH, SEC23A, SEC23B, SEPTIN8, SERPINB4, SFXN2, SH3KBP1, SLC43A3, SLIRP, SLK, SMN1, SMNDC1, SMTN, SNRPG, SOAT1, SPARC, SPATS2L, SQSTM1, SRPRA, SSBP4, STAT1, SUCLG1, SYNGR2, TBC1D15, TFB2M, TFIP11, THADA, TJP2, TMA16, TMSB10, TNS3, TP53BP1, TRAPPC4, TRIM25, TRIO, TRIP12, TSPO, UBE2D3, UBR5, UGCG, UPF1, UTRN, VCPIP1, VPS33B, VPS35L, VTI1B, WAPL, WASF2, WASHC4, WDHD1, WDR11, WDR82, WLS, WNT4, WRAP73, WWOX, XAB2, XRN1, YKT6, YME1L1, ZBTB33, ZNG1B, ZNHIT6, ZW10

Column: crc-23-0275-s05.xlsx-HT1080_WTvPKO-Unnamed_1
Genes (181): AAK1, ABCD3, ADNP, AHNAK2, AKAP10, ALG1, ALOX12B, ARPP19, ASPH, BRD4, CCDC47, CDC23, CENPF, CEP170, CHD8, CLPTM1L, CNOT12, CNPY3, COG5, COL4A2, COL6A3, COLGALT1, CRIP2, CRK, CRTC3, CTSA, DDAH2, DDX20, DHCR7, DNAJB1, DNAJB11, DNAJC10, DNAJC13, DNAJC3, DVL2, DVL3, ECHDC1, ECM1, EDC3, ELOVL5, ELP4, EMC1, EMC2, ENDOD1, EPS15, EPS15L1, ERAP1, ERAP2, ERLEC1, ERLIN2, ERO1A, ERP29, EXOC2, FAM50A, FASTKD5, FLII, FRYL, GAPVD1, GCC2, GEMIN5, GGH, GIT1, GLB1, GLRX, GOLGA3, GOLGA4, GOLGB1, GPHN, GPX8, GTF2F1, HAUS6, HDDC2, HOMER3, HYOU1, IFIT5, IKBIP, IL36G, ITGB5, JAK1, JMJD1C, KIF20B, KLC2, KPRP, LAMC1, LGALSL, LIMD1, LMAN1, LRBA, LRPAP1, LRWD1, LYPLA2, MAGEA12, MANF, MESD, MIA2, MIA3, MIB1, MMGT1, MOGS, MRPL24, MRPL34, MRPL41, MRPS23, MRTFB, MX1, NAGK, NDUFA12, NDUFA6, NDUFS6, NEDD4, NEK7, NEK9, NELFCD, NENF, NOMO3, NQO2, NUCB1, NUCB2, P3H1, P4HA1, P4HA2, PAPOLA, PCID2, PCYOX1, PDIA5, PIBF1, PICALM, PIGK, PLEKHA5, PLK1, PLOD1, PLOD2, PLOD3, POFUT1, POGLUT1, PPP1R2, PSME3IP1, PURA, PURB, PXN, QSOX2, RAI14, RBPMS, RFLNB, RNF40, SART3, SDF2, SDF2L1, SEC63, SEL1L, SEPTIN8, SERPINB7, SH3KBP1, SIL1, SLK, SMNDC1, SOAT1, SPARC, SPATS2L, SPTBN2, SQSTM1, STT3B, SUMF2, TMED2, TMX1, TP53BP1, TRIP4, UBE2D3, UGGT1, UTRN, VCPIP1, WAPL, WDHD1, WDR11, WDR82, WLS, WNT3A, WWOX, XIAP, ZBTB33, ZNG1B

Column: crc-23-0275-s05.xlsx-HT1080_WTvPKO-Unnamed_3
Genes (169): AAR2, ABCB6, ADD1, AGPS, AKAP13, ALG5, ANKRD28, ANLN, AP3B1, ARFIP1, ARMC8, ASCC1, ASNS, AURKA, AVL9, BOD1L1, BTAF1, CA12, CAMK2G, CCDC22, CDC27, CDC42BPB, CEP131, CHD4, CIAO1, CKMT1A, CLPB, COG2, CSNK1A1, CSNK1D, DHRS2, DHX36, DLG5, DMAC2, DOCK10, DOCK7, DPM1, DSG2, DST, DTX3L, DTYMK, ECSIT, EIF2AK2, EIF2B4, EIF4E2, ELP5, ENY2, EPG5, ETS1, EXOC1, EXOSC3, EXOSC4, FADS2, FAM91A1, FASTKD4, FHOD1, FPGS, GEMIN4, GPN1, HIKESHI, HLTF, INTS1, IQGAP3, ITPR3, KDM3B, KEAP1, KIF23, KIF2A, KIF4A, LACTB2, LARS1, MACF1, MAP2K3, MBD3, MCTS1, MGST3, MICAL2, MIDEAS, MIMS1, MLH1, MOCS3, MPRIP, MRPL38, MRPS12, MRPS9, MTCH1, MTOR, MTX1, MYL1, MYO1E, NAV1, NCK1, NEDD4L, NSDHL, NT5C2, NTPCR, OCIAD2, OSBPL8, OSBPL9, PDP1, PIK3C3, PIK3R4, PIP4K2C, POLD1, POR, PPFIBP1, PPP6C, PRIM2, PRPSAP1, PRSS23, PTPN14, PTPRF, RARS2, RASAL2, RELCH, RFC1, RNGTT, RPAP1, RPAP3, RPS17, RPS6KA3, RTN3, S100A10, S100A7, S100A8, S100A9, SCCPDH, SEC23A, SEC23B, SERPINB4, SFXN2, SLC43A3, SLIRP, SMN1, SMTN, SNRPG, SRPRA, SSBP4, STAT1, SUCLG1, SYNGR2, TBC1D15, TFB2M, TFIP11, THADA, TJP2, TMA16, TMSB10, TNS3, TRAPPC4, TRIM25, TRIO, TRIP12, TSPO, UBR5, UGCG, UPF1, VPS33B, VPS35L, VTI1B, WASF2, WASHC4, WRAP73, XAB2, XRN1, YKT6, YME1L1, ZNHIT6, ZW10

Column: crc-23-0275-s05.xlsx-HT1080_WTvPKO-Unnamed_4
Genes (77): ALOX12B, ARPP19, CNPY3, COL6A3, CTSA, DDAH2, DHCR7, DNAJB1, DNAJB11, DNAJC10, DNAJC3, DVL3, ELOVL5, EMC1, EMC2, ENDOD1, EPS15, ERAP1, ERAP2, ERLEC1, ERLIN2, ERO1A, ERP29, GCC2, GGH, GLB1, GLRX, GOLGA4, GPX8, HDDC2, HYOU1, IKBIP, IL36G, KLC2, LAMC1, LGALSL, LMAN1, LRPAP1, MANF, MESD, MIA2, MIA3, MMGT1, MOGS, MRPL41, NAGK, NDUFS6, NENF, NOMO3, NQO2, NUCB1, NUCB2, P3H1, P4HA1, PCYOX1, PDIA5, PIGK, POFUT1, POGLUT1, PPP1R2, PSME3IP1, QSOX2, RBPMS, SDF2, SDF2L1, SEC63, SEL1L, SERPINB7, SIL1, SPTBN2, STT3B, SUMF2, TMED2, TMX1, TRIP4, UGGT1, XIAP

Column: crc-23-0275-s05.xlsx-HT1080_WTvPKO-Unnamed_5
Genes (103): AAK1, ABCD3, ADNP, AHNAK2, AKAP10, ALG1, ASPH, BRD4, CCDC47, CDC23, CENPF, CEP170, CHD8, CLPTM1L, CNOT12, COG5, COL4A2, COLGALT1, CRIP2, CRK, CRTC3, DDX20, DNAJC13, DVL2, ECHDC1, ECM1, EDC3, ELP4, EPS15L1, EXOC2, FAM50A, FASTKD5, FLII, FRYL, GAPVD1, GEMIN5, GIT1, GOLGA3, GOLGB1, GPHN, GTF2F1, HAUS6, HOMER3, IFIT5, ITGB5, JAK1, JMJD1C, KIF20B, KPRP, LIMD1, LRBA, LRWD1, LYPLA2, MAGEA12, MIB1, MRPL24, MRPL34, MRPS23, MRTFB, MX1, NDUFA12, NDUFA6, NEDD4, NEK7, NEK9, NELFCD, P4HA2, PAPOLA, PCID2, PIBF1, PICALM, PLEKHA5, PLK1, PLOD1, PLOD2, PLOD3, PURA, PURB, PXN, RAI14, RFLNB, RNF40, SART3, SEPTIN8, SH3KBP1, SLK, SMNDC1, SOAT1, SPARC, SPATS2L, SQSTM1, TP53BP1, UBE2D3, UTRN, VCPIP1, WAPL, WDHD1, WDR11, WDR82, WLS, WWOX, ZBTB33, ZNG1B

Column: crc-23-0275-s05.xlsx-HT1080_WTvPKO-HT1080-PKO_pers_and_minP_Ctrl_vs_target_Wnt_adj_p_0_4_greater_in_Wnt_than_control
Genes (209): AAK1, ABCD3, ACOT8, ACTL6A, ADNP, AFDN, AFG2A, AFTPH, AHNAK2, AKAP13, ALG1, ALG5, ANKRD17, ANKRD28, AP3B1, ARFGAP1, ARFGEF3, ARL8A, ARMC6, ASCC3, ATP2C1, ATP5MF-PTCD1, ATP6V1H, BRAF, BRAT1, BRD4, C17orf75, C8orf82, CAMK2G, CASP3, CAV1, CDC16, CENPF, CHD8, CIP2A, CLPTM1L, CNOT1, CNOT3, COG2, COG3, COG7, COMMD3, COMMD4, COPE, COQ5, COX7A2, CRK, CYC1, DAP3, DDX20, DNAJC13, DNMBP, DOCK10, DVL2, DVL3, EDEM3, EIF2B5, ELP1, EPS15, EPS15L1, ERBIN, ERC1, ERCC6L, ESYT2, EXOC2, FADS1, FADS2, FAM91A1, FANCI, FAR1, FKBP15, FRYL, GAPVD1, GCC2, GCDH, GEMIN5, GOLGA3, GOLGA4, GOLGB1, HAUS6, HOMER3, IFIT5, ILK, IPO11, IQGAP3, JMJD1C, KANK2, KDM3B, KEAP1, KIF20B, KNTC1, L2HGDH, LACTB, LRBA, LYPLA2, MAGEA12, MAGT1, MAPK1, MB21D2, MIA3, MIB1, MIMS1, MLF2, MLH1, MMS19, MON2, MPDU1, MPRIP, MRPL13, MRPL24, MRTFB, MTFR1L, MTOR, NBAS, NBEAL2, NCLN, NDC1, NDUFS2, NEK9, NELFB, NELFCD, NSD3, NUP188, OCIAD2, OGA, OSBPL8, PAF1, PAPOLA, PCID2, PI4KA, PIBF1, PIK3R4, PLOD1, PLOD3, POLD3, PPP6R1, PPP6R3, PTPRE, QSER1, RAF1, RAI14, RARS2, RBFOX2, RFC5, RFLNB, RINT1, RIPK2, RNGTT, RPAP3, SART3, SBNO1, SCD, SDF2, SEPTIN10, SH3KBP1, SKIC2, SKIC3, SLC25A12, SMARCAD1, SNTB2, SNX1, SNX4, STAT1, STAT2, STAT3, STRN, STRN4, SUDS3, SUN2, SYNE2, TACC1, TBC1D15, TBC1D5, TBC1D8, TBL2, TIMM23, TIPRL, TMEM165, TMTC3, TNPO3, TOP2B, TP53BP1, TRIM24, TRIML2, TRIO, TRIP11, TTK, TUBGCP2, TUBGCP3, UFL1, UGGT1, USP10, USP48, UTRN, VAC14, VCPIP1, WASHC4, WASHC5, WDR11, WNT4, WWOX, XRN1, YIPF5, ZBTB33, ZC3H4, ZNF281, ZNHIT6, ZW10, ZWILCH

Column: crc-23-0275-s05.xlsx-HT1080_WTvPKO-Unnamed_9
Genes (55): ACOT1, AFDN, AHNAK2, ASPH, CKMT1A, CNPY3, DNAJB11, DNAJC3, EDEM3, EMC1, EOGT, ERAP2, ERLEC1, ERO1A, ERP29, EXOC3, FKBP2, GEMIN5, HIKESHI, HYOU1, IKBIP, JMJD1C, LMAN1, LRPAP1, MANF, MESD, MIA2, MIA3, MON2, MRPL13, MRTFB, NCLN, NEK9, NOMO3, NUCB2, P3H1, P4HA1, PDIA5, PLOD1, PLOD2, PLOD3, POFUT1, PPP6R1, RAI14, RCN1, SH3KBP1, SIL1, STT3B, TOR1A, TRIM24, TRIML2, UGGT1, WNT3A, XRN1, ZBTB33

Column: crc-23-0275-s05.xlsx-HT1080_WTvPKO-Unnamed_11
Genes (187): AAK1, ABCD3, ACOT8, ACTL6A, ADNP, AFG2A, AFTPH, AKAP13, ALG1, ALG5, ANKRD17, ANKRD28, AP3B1, ARFGAP1, ARFGEF3, ARL8A, ARMC6, ASCC3, ATP2C1, ATP5MF-PTCD1, ATP6V1H, BRAF, BRAT1, BRD4, C17orf75, C8orf82, CAMK2G, CASP3, CAV1, CDC16, CENPF, CHD8, CIP2A, CLPTM1L, CNOT1, CNOT3, COG2, COG3, COG7, COMMD3, COMMD4, COPE, COQ5, COX7A2, CRK, CYC1, DAP3, DDX20, DNAJC13, DNMBP, DOCK10, DVL2, DVL3, EIF2B5, ELP1, EPS15, EPS15L1, ERBIN, ERC1, ERCC6L, ESYT2, EXOC2, FADS1, FADS2, FAM91A1, FANCI, FAR1, FKBP15, FRYL, GAPVD1, GCC2, GCDH, GOLGA3, GOLGA4, GOLGB1, HAUS6, HOMER3, IFIT5, ILK, IPO11, IQGAP3, KANK2, KDM3B, KEAP1, KIF20B, KNTC1, L2HGDH, LACTB, LRBA, LYPLA2, MAGEA12, MAGT1, MAPK1, MB21D2, MIB1, MIMS1, MLF2, MLH1, MMS19, MPDU1, MPRIP, MRPL24, MTFR1L, MTOR, NBAS, NBEAL2, NDC1, NDUFS2, NELFB, NELFCD, NSD3, NUP188, OCIAD2, OGA, OSBPL8, PAF1, PAPOLA, PCID2, PI4KA, PIBF1, PIK3R4, POLD3, PPP6R3, PTPRE, QSER1, RAF1, RARS2, RBFOX2, RFC5, RFLNB, RINT1, RIPK2, RNGTT, RPAP3, SART3, SBNO1, SCD, SDF2, SEPTIN10, SKIC2, SKIC3, SLC25A12, SMARCAD1, SNTB2, SNX1, SNX4, STAT1, STAT2, STAT3, STRN, STRN4, SUDS3, SUN2, SYNE2, TACC1, TBC1D15, TBC1D5, TBC1D8, TBL2, TIMM23, TIPRL, TMEM165, TMTC3, TNPO3, TOP2B, TP53BP1, TRIO, TRIP11, TTK, TUBGCP2, TUBGCP3, UFL1, USP10, USP48, UTRN, VAC14, VCPIP1, WASHC4, WASHC5, WDR11, WWOX, YIPF5, ZC3H4, ZNF281, ZNHIT6, ZW10, ZWILCH

Column: crc-23-0275-s05.xlsx-HT1080_WTvPKO-Unnamed_12
Genes (33): ACOT1, ASPH, CKMT1A, CNPY3, DNAJB11, DNAJC3, EMC1, EOGT, ERAP2, ERLEC1, ERO1A, ERP29, EXOC3, FKBP2, HIKESHI, HYOU1, IKBIP, LMAN1, LRPAP1, MANF, MESD, MIA2, NOMO3, NUCB2, P3H1, P4HA1, PDIA5, PLOD2, POFUT1, RCN1, SIL1, STT3B, TOR1A

Column: crc-23-0275-s05.xlsx-HT1080_WTvPKO-Unnamed_13
Genes (21): AFDN, AHNAK2, EDEM3, GEMIN5, JMJD1C, MIA3, MON2, MRPL13, MRTFB, NCLN, NEK9, PLOD1, PLOD3, PPP6R1, RAI14, SH3KBP1, TRIM24, TRIML2, UGGT1, XRN1, ZBTB33

Column: crc-23-0275-s05.xlsx-HT1080_WTvPKO-HT1080-specific_vs_HT1080-PKO_enriched_v_control_and_pers_minp_adj_p_0_4_for_HT1080_vs_HT1080-PKO
Genes (9): CKMT1A, COG5, CSNK1D, DSG2, MX1, PLEKHA5, RPAP1, VTI1B, WNT4

Column: crc-23-0275-s05.xlsx-HT1080_WTvPKO-Unnamed_17
Genes (46): ADNP, AKAP10, ALG1, ALOX12B, CLPTM1L, COG5, COL4A2, CRK, DDAH2, ECHDC1, ECM1, EMC2, ENDOD1, ERLIN2, EXOC2, FRYL, GCC2, GGH, GOLGA3, GOLGA4, HOMER3, KPRP, LGALSL, LRBA, MAGEA12, MIB1, MRPL24, NAGK, NDUFS6, NQO2, PIBF1, PICALM, PIGK, PLEKHA5, QSOX2, SDF2, SERPINB7, SOAT1, SPARC, SPTBN2, TP53BP1, UBE2D3, UTRN, WLS, WNT3A, XIAP

Column: crc-23-0275-s05.xlsx-All_model_LFQ-Orange_high-confidence_overlap_for_WNT4_associated_proteins
Genes (246): AAR2, ABCB6, ADD1, AGPS, AKAP13, ALG5, ALOX12B, ANKRD28, ANLN, AP3B1, ARFIP1, ARMC8, ARPP19, ASCC1, ASNS, AURKA, AVL9, BOD1L1, BTAF1, CA12, CAMK2G, CCDC22, CDC27, CDC42BPB, CEP131, CHD4, CIAO1, CKMT1A, CLPB, CNPY3, COG2, COL6A3, CSNK1A1, CSNK1D, CTSA, DDAH2, DHCR7, DHRS2, DHX36, DLG5, DMAC2, DNAJB1, DNAJB11, DNAJC10, DNAJC3, DOCK10, DOCK7, DPM1, DSG2, DST, DTX3L, DTYMK, DVL3, ECSIT, EIF2AK2, EIF2B4, EIF4E2, ELOVL5, ELP5, EMC1, EMC2, ENDOD1, ENY2, EPG5, EPS15, ERAP1, ERAP2, ERLEC1, ERLIN2, ERO1A, ERP29, ETS1, EXOC1, EXOSC3, EXOSC4, FADS2, FAM91A1, FASTKD4, FHOD1, FPGS, GCC2, GEMIN4, GGH, GLB1, GLRX, GOLGA4, GPN1, GPX8, HDDC2, HIKESHI, HLTF, HYOU1, IKBIP, IL36G, INTS1, IQGAP3, ITPR3, KDM3B, KEAP1, KIF23, KIF2A, KIF4A, KLC2, LACTB2, LAMC1, LARS1, LGALSL, LMAN1, LRPAP1, MACF1, MANF, MAP2K3, MBD3, MCTS1, MESD, MGST3, MIA2, MIA3, MICAL2, MIDEAS, MIMS1, MLH1, MMGT1, MOCS3, MOGS, MPRIP, MRPL38, MRPL41, MRPS12, MRPS9, MTCH1, MTOR, MTX1, MYL1, MYO1E, NAGK, NAV1, NCK1, NDUFS6, NEDD4L, NENF, NOMO3, NQO2, NSDHL, NT5C2, NTPCR, NUCB1, NUCB2, OCIAD2, OSBPL8, OSBPL9, P3H1, P4HA1, PCYOX1, PDIA5, PDP1, PIGK, PIK3C3, PIK3R4, PIP4K2C, POFUT1, POGLUT1, POLD1, POR, PPFIBP1, PPP1R2, PPP6C, PRIM2, PRPSAP1, PRSS23, PSME3IP1, PTPN14, PTPRF, QSOX2, RARS2, RASAL2, RBPMS, RELCH, RFC1, RNGTT, RPAP1, RPAP3, RPS17, RPS6KA3, RTN3, S100A10, S100A7, S100A8, S100A9, SCCPDH, SDF2, SDF2L1, SEC23A, SEC23B, SEC63, SEL1L, SERPINB4, SERPINB7, SFXN2, SIL1, SLC43A3, SLIRP, SMN1, SMTN, SNRPG, SPTBN2, SRPRA, SSBP4, STAT1, STT3B, SUCLG1, SUMF2, SYNGR2, TBC1D15, TFB2M, TFIP11, THADA, TJP2, TMA16, TMED2, TMSB10, TMX1, TNS3, TRAPPC4, TRIM25, TRIO, TRIP12, TRIP4, TSPO, UBR5, UGCG, UGGT1, UPF1, VPS33B, VPS35L, VTI1B, WASF2, WASHC4, WRAP73, XAB2, XIAP, XRN1, YKT6, YME1L1, ZNHIT6, ZW10

Column: crc-23-0275-s06.xlsx-siESR1_enrichment_on_map01100-Hits_Purine_metabolism
Genes (64): ACLY, ACO1, ADA, ADCY1, ADCY3, ADCY5, ADCY6, ADK, AK4, AK9, ALDH2, ALDH3B2, ALDH7A1, ALDOC, APRT, ATIC, CANT1, CS, DCK, DGUOK, DLAT, DLD, ENO1, ENPP1, ENPP4, ENTPD1, ENTPD5, FBP1, G6PC3, GAPDH, GART, GMPR2, GMPS, GPI, GUCY1A2, HK1, HPRT1, IDH1, IMPDH1, NME6, NT5C3A, NTPCR, NUDT16, OGDH, PAICS, PAPSS1, PDE11A, PDE4B, PDE5A, PDE7A, PDHA1, PDHB, PFAS, PFKM, PGK1, PGM1, PKM, PPAT, PRPS1, PRUNE1, RRM1, RRM2B, SUCLG2, TPI1

Column: crc-23-0275-s06.xlsx-siESR1_enrichment_on_map01100-Hits_Valine_leucine_and_isoleucine_degradation
Genes (61): ABAT, ACAA1, ACADM, ACADS, ACADSB, ACADVL, ACAT2, ACOT2, ACOX1, ACSL1, AGPAT3, ALDH2, ALDH6A1, ALDH7A1, AOX1, BCAT2, BCKDHB, CBR4, CDS2, CHPT1, CYP2U1, DBT, DGAT1, DGKZ, DLD, ELOVL1, ELOVL2, ELOVL5, ELOVL6, ELOVL7, FADS2, FASN, GCDH, GLA, GPAM, GPAT3, HADHB, HMGCL, HMGCS1, HSD17B4, HSD17B8, LCLAT1, LPCAT2, MBOAT1, MCAT, MCCC2, MGLL, PCCB, PCYT2, PEMT, PISD, PLA2G2A, PLA2G6, PLD2, PLD3, PLPP2, PLPP3, PPT1, PTDSS1, SCP2, SELENOI

Column: crc-23-0275-s06.xlsx-siESR1_enrichment_on_map01100-Hits_Pyrimidine_metabolism
Genes (21): AK9, CAD, CANT1, CMPK1, CTPS1, DCK, DCTPP1, DTYMK, DUT, ENPP1, ENTPD1, ENTPD5, NME6, NT5C3A, RRM1, RRM2B, TK1, TYMP, TYMS, UCK2, UMPS

Column: crc-23-0275-s09.xlsx-Validated_DE_genes_with_CPE-Unnamed_0
Genes (1327): A2M, AARS1, AASDHPPT, ABAT, ABCA3, ABCA4, ABCA6, ABCA8, ABCA9, ABCB1, ABCC1, ABCF3, ABHD12, ABI3BP, ACACB, ACAP1, ACAT1, ACLY, ACOT7, ACP2, ACP5, ACSM5, ACTA1, ACVRL1, ACY3, ADAM19, ADAMTS1, ADAT1, ADCY4, ADCY5, ADGRA2, ADGRB2, ADGRG1, ADH1A, ADH1B, ADHFE1, ADIPOQ, ADIPOR2, ADRB2, AFAP1L1, AIFM1, AIMP2, AKAP19, AKAP7, AKNA, AKR7A3, ALDH1A1, ALDH1A2, ALDH1B1, ALDH1L1, ALDH2, ALDOA, ALG3, ALKAL2, ALPK2, AMZ1, AMZ2, ANG, ANGPT2, ANGPTL1, ANGPTL4, ANK2, ANKDD1A, ANKRD29, ANKRD35, ANO1, ANO10, ANXA1, ANXA3, AOAH, AOC3, AOX1, AP1B1, APEH, APLN, APLP1, APLP2, APOBEC3G, APOBEC3H, APPL2, APRT, AQP1, AQP7, AQP9, ARAP3, ARF3, ARFGEF2, ARGLU1, ARHGAP15, ARHGAP17, ARHGAP19, ARHGAP24, ARHGAP25, ARL4A, ARL6IP1, ARMCX2, ARMCX6, ARSB, ASCL1, ASPA, ATOH8, ATP2A2, ATP6AP1, ATP6V0A1, ATP6V0B, ATP6V0C, ATP6V1A, ATP6V1B2, ATP6V1H, ATXN2L, BACH2, BAMBI, BBOX1, BCAP31, BCAR3, BCAS4, BCAT1, BCKDK, BCL11A, BCL11B, BHLHE22, BHMT2, BIN1, BLK, BMP1, BMP6, BNIPL, BOC, BOP1, BORCS7, BRI3BP, BST2, BTG2, BTNL9, BTRC, C14orf180, C1QBP, C1QTNF1, C1QTNF4, C1QTNF7, C1orf162, C2CD2, C3, C5orf46, C6, C7, C8orf33, C8orf76, C9orf85, CA4, CA9, CACHD1, CACNA1H, CALB2, CALHM2, CAMK2B, CAPN1, CAPN11, CAPN5, CARD8, CASK, CASQ2, CAV1, CAV2, CAVIN2, CBLN4, CBX2, CBX7, CCDC3, CCDC51, CCDC69, CCDC80, CCL19, CCL21, CCL5, CCN2, CCNB1IP1, CCNF, CCR2, CD19, CD1D, CD2, CD247, CD27, CD300LG, CD34, CD37, CD3D, CD3E, CD40LG, CD48, CD55, CD6, CD69, CD79A, CD79B, CD8A, CDC14B, CDC42EP5, CDC42SE1, CDH1, CDH2, CDH5, CDHR3, CDK5R1, CDKN1C, CDKN2C, CDO1, CDR2, CEBPA, CEBPD, CELF2, CELSR2, CEP20, CEP41, CEP85, CETN2, CFD, CFLAR, CGN, CH25H, CHCHD10, CHD6, CHD7, CHN1, CHRNA1, CHST1, CHST7, CIAPIN1, CIB2, CIDEA, CIDEC, CITED2, CKMT2, CLDN11, CLDN15, CLDN5, CLDND2, CLEC10A, CLEC14A, CLEC1A, CLEC3B, CLIC2, CLIC5, CLIP1, CLK4, CLPTM1L, CMC1, CMC2, CMKLR1, CMTM4, CNDP2, CNEP1R1, CNGA1, CNRIP1, CNTN2, CNTNAP2, CNTRL, COL10A1, COL11A1, COL12A1, COL14A1, COL17A1, COL4A1, COL5A1, COL5A3, COL9A2, COMMD6, COQ7, COQ8A, COQ9, CORIN, COX19, COX4I2, COX6A1, COX6C, COX7A1, CPEB1, CPSF4, CPT2, CPVL, CPXM2, CPZ, CR2, CRLF1, CROT, CRTAC1, CRY2, CRYAB, CSGALNACT1, CSMD2, CSN3, CSPG4, CSRP2, CST1, CST7, CTDSP1, CTSG, CUTC, CX3CL1, CX3CR1, CXCL2, CXCR3, CXCR4, CXCR5, CYB561, CYB5R2, CYC1, CYFIP2, CYGB, CYP27A1, CYP27B1, CYP4F8, CYTH3, CYTL1, CYYR1, DBNDD1, DCBLD1, DCTN5, DDX10, DEFB1, DEPP1, DHCR7, DIO1, DISP2, DLG2, DLK2, DLL1, DMKN, DMRT2, DNAAF11, DNAAF19, DNAJA3, DNAJB11, DNAJC3, DNAJC5, DNAL1, DNASE1L3, DNASE2, DNM3, DORIP1, DPP3, DPT, DPY19L1, DPYSL2, DRC9, DTNA, DUSP1, DUSP14, DUSP6, DYNC1H1, DYNLL2, DYNLT3, EARS2, EBF1, EBF3, EBI3, ECE2, ECM1, ECRG4, ECSCR, EDC4, EDN3, EDNRB, EEF1A2, EEF1B2, EEIG1, EFNB2, EFR3A, EFR3B, EGFR, EGR1, EGR2, EIF2AK1, EIF3C, EIF3G, EIF3H, EIF3K, EIF3L, EIF4G1, EIF4G3, ELL3, ELMO2, ELN, ELOC, ELOVL6, EMCN, ENG, ENO1, ENO2, ENPP2, EOMES, EPAS1, EPHB1, EPHB6, EPYC, ERAL1, ERMP1, ESAM, ESM1, ESR1, ESRRG, ETS2, EXOSC6, F10, F2R, F2RL2, FABP4, FADS1, FADS2, FAHD1, FAHD2B, FAM107A, FAM110D, FAM13A, FAM13C, FAM149A, FAM162B, FAM170B, FAM171A1, FAM180B, FAM216A, FAM234A, FAM234B, FAM3D, FAM43A, FAM43B, FAM50B, FAM89A, FANCE, FAR2, FASN, FASTKD5, FBLN5, FBLN7, FBRSL1, FBXL16, FCER1A, FCRL2, FCRLA, FCRLB, FDCSP, FEZ2, FGD1, FGF10, FGFBP2, FGL2, FHL1, FHL5, FKBP4, FLNB, FLT3LG, FMNL3, FMO2, FMOD, FN1, FOLR1, FOS, FOSB, FOXC1, FOXS1, FREM1, FRMD4A, FRZB, FSIP1, FXYD1, FZD3, FZD6, FZD7, G0S2, G6PD, GABRP, GAD1, GALE, GALNT1, GALT, GAPT, GARRE1, GAS7, GDF10, GDF9, GDPD5, GEM, GEMIN6, GFI1, GFOD1, GFOD2, GIMAP1, GIMAP4, GIMAP6, GIMAP7, GIMAP8, GINS2, GJA1, GJA4, GJB2, GLDC, GLI2, GLIS3, GLRB, GLYR1, GMFG, GNAI1, GNAS, GNB1, GNG11, GNG7, GNLY, GNRH1, GNS, GOT2, GPAM, GPBAR1, GPC3, GPD1, GPHN, GPIHBP1, GPR146, GPR162, GPR183, GPR34, GPRIN2, GPX3, GRAMD2A, GRAP, GRHL2, GRM8, GSN, GSPT1, GSS, GSTM4, GSTP1, GTF3C1, GTPBP4, GYPC, GZMA, GZMH, GZMK, H1-2, H2AC8, H2AJ, H2BC18, H2BC21, H2BC5, H3-5, H3C10, H4C8, HAPLN1, HAPSTR1, HBA2, HCST, HDIP1, HEATR3, HEPACAM, HEPH, HINT1, HLA-DOA, HLA-DOB, HLA-DPA1, HLA-E, HLF, HM13, HMBS, HMGB3, HNRNPA0, HNRNPAB, HOXA4, HOXD1, HP, HPRT1, HRCT1, HSBP1, HSD11B1, HSD17B6, HSP90B1, HSPA12B, HSPA9, HSPB2, HSPB6, HSPB7, HSPB8, HSPH1, HTR2B, HYAL1, HYAL3, HYOU1, ICAM2, ICAM3, ID1, ID2, ID3, IER2, IFT38, IFT46, IFT56, IGDCC4, IGF1, IGF2R, IGFBP6, IGFL1, IGFL2, IL10RA, IL11RA, IL16, IL17D, IL18R1, IL18RAP, IL33, IL34, IL6R, INHBB, INKA2, INMT, INPP5D, INTS2, INTS5, IRAG2, ISCU, ISG15, ITGA11, ITGA5, ITGA9, ITK, ITM2A, ITPKB, ITPR3, IVD, JAM2, JAML, JCHAIN, JPT1, JUN, JUNB, KANK2, KANK3, KCNA5, KCNAB1, KCND2, KCNF1, KCNIP1, KCNJ6, KCNK6, KCTD12, KCTD5, KHDRBS3, KIF13B, KIT, KLB, KLF11, KLF15, KLF2, KLF4, KLF6, KLF9, KLHL13, KLHL18, KLHL29, KLHL6, KLK10, KLRB1, KLRG1, KREMEN2, KRT14, KRT5, KRT6A, KRT80, LACTB, LACTB2, LAD1, LAMA2, LAMC2, LAMP5, LARS1, LAT, LCMT1, LCN6, LDB2, LDHA, LDLR, LEFTY2, LEPR, LETMD1, LGALS12, LGALS3BP, LHFPL6, LHX6, LIFR, LIMS2, LIN9, LIPE, LIPT1, LMO2, LMO4, LONP2, LOXL4, LPAR6, LPL, LRP11, LRP8, LRRC15, LRRC41, LRRC8C, LRRC8E, LRRFIP2, LRRN4CL, LSP1, LTBP4, LTC4S, LVRN, LY6E, LYAR, LYL1, LYSMD4, MALL, MANBAL, MANF, MAP2K5, MAP3K1, MAP4K1, MAPK8IP2, MATN2, MBOAT7, MCTP1, MCUB, MED13L, MEIS2, MEOX1, MEOX2, MET, METTL1, MFAP4, MFAP5, MFNG, MFSD6, MICA, MICAL2, MIEN1, MIPEP, MISO1, MLLT11, MME, MMP1, MMP10, MMP11, MMP13, MMP23B, MMP28, MMP3, MMP9, MMRN1, MOB3B, MOCS1, MPV17, MPV17L, MRAP, MRGPRF, MRPL11, MRPL58, MRPS28, MRPS30, MS4A2, MSMO1, MT1M, MT1X, MTA2, MYCN, MYCT1, MYH11, MYOM1, MYOZ3, MYT1, N4BP2L1, NAA20, NAALAD2, NAALADL1, NAV1, NCBP2, NCOA7, NDE1, NDN, NDRG3, NDUFAB1, NDUFV1, NDUFV2, NEK3, NEK8, NES, NETO2, NEURL2, NEURL3, NFE2L1, NFIA, NFIB, NFKBIZ, NHERF1, NID2, NKAIN1, NKG7, NKX3-1, NKX3-2, NMB, NME1, NME1-NME2, NMT2, NMU, NNAT, NOCT, NOL3, NOMO1, NOP53, NOSTRIN, NPC1, NPR2, NR2F1, NR2F2, NR3C2, NR4A3, NRSN2, NRXN2, NSUN2, NTM, NUTF2, OAF, ODF2, OGFOD1, OGT, OPRPN, ORC6, ORMDL2, OSR1, OXTR, P2RY13, P2RY8, P4HA1, P4HB, PAICS, PANK1, PAPLN, PAQR8, PARD6A, PARD6B, PARN, PATL2, PCCB, PCDH17, PCDH7, PCDHGB4, PCK1, PCOLCE2, PCSK5, PDCL3, PDE12, PDE1A, PDE1B, PDE2A, PDE3B, PDE4B, PDE7B, PDE9A, PDHB, PDK4, PDPK1, PDPN, PDXK, PDXP, PDZD2, PEAR1, PECAM1, PEMT, PENK, PER2, PFKFB4, PGAM5, PGAP6, PGD, PGM5, PGR, PHGDH, PHKA1, PI16, PIGU, PIK3C2G, PIK3IP1, PIK3R2, PIP4K2C, PIP5K1B, PIWIL4, PKIB, PKP1, PLA2G15, PLA2G2A, PLA2G4C, PLAC9, PLAGL1, PLAU, PLAUR, PLCG2, PLCL2, PLCXD3, PLEC, PLEKHF1, PLEKHH2, PLIN1, PLIN4, PLOD1, PLOD2, PLPP1, PLPP4, PLTP, PNKD, PNPLA2, PNPO, PODN, POLDIP2, POLR1E, POLR3K, PPARG, PPEF1, PPFIBP2, PPM1E, PPM1G, PPM1H, PPP1R10, PPP1R14A, PPP1R15A, PPP1R16B, PPP1R1A, PPP1R3B, PPP2CA, PPP2R2C, PPWD1, PRAF2, PRAG1, PRDM8, PRDX2, PRELP, PREX1, PRF1, PRG4, PRKAG1, PRKCB, PRKCD, PRODH, PROM1, PROS1, PRPF8, PRSS23, PSMD11, PSMD2, PSMD3, PSMD8, PSME3, PTCHD1, PTGDR2, PTGDS, PTGER4, PTGFR, PTGIS, PTGS2, PTK6, PTPN1, PTPRB, PTPRCAP, PTPRD, PTRH2, PUS7, PVR, PVRIG, PXDN, PYHIN1, QNG1, QTRT2, RAB30, RAB31, RAC1, RAI14, RAMP1, RAMP2, RAPGEF3, RASGRP2, RASIP1, RASL11A, RASL12, RASSF5, RASSF6, RBBP6, RBBP8, RBM5, RBMS3, RBP4, RBP7, RBPMS, RCBTB2, RCC1, RCSD1, RELN, REPS2, RFWD3, RGL1, RGMA, RGS2, RHEX, RHOJ, RILPL2, RIMS3, RIMS4, RIPOR1, RIPOR2, RNASE4, RNF125, RNF213, RNF40, RNFT2, RNPEP, ROBO3, ROPN1, ROPN1B, RPL12, RPL13A, RPL18A, RPL31, RPL35A, RPL4, RPL5, RPL7A, RPS13, RPS27, RPS27A, RPS3, RPS3A, RPS6, RPS6KA1, RRN3, RRS1, RTN4RL1, RUNDC3A, RUNDC3B, RUNX1T1, RUNX3, RUVBL1, RXRA, RYR3, S1PR1, S1PR4, SAA1, SACK1H, SAE1, SALL4, SAMD14, SAMD3, SAMD5, SAYSD1, SBK1, SCAMP5, SCARA5, SCD, SCN3B, SCN4A, SCN4B, SCRG1, SDC1, SDC2, SEC11C, SEC61A1, SEH1L, SELENOI, SELP, SEMA3A, SEMA3G, SEMA4D, SEPHS2, SERINC2, SERPINA1, SERPINA11, SESN1, SETMAR, SFRP1, SGCG, SGIP1, SGSM1, SH2D3C, SHANK2, SHANK3, SHE, SHISA5, SHROOM1, SHROOM2, SLA2, SLAMF1, SLC15A2, SLC16A3, SLC16A6, SLC19A3, SLC20A1, SLC25A19, SLC27A2, SLC29A4, SLC2A6, SLC37A4, SLC38A7, SLC39A6, SLC6A8, SLC7A10, SLC7A2, SLC7A3, SLC7A5, SLC9A9, SLPI, SLX4, SMAGP, SMARCA4, SMARCD1, SMARCD2, SMPD3, SNAP25, SNORC, SNRNP25, SNTB1, SNX11, SOCS2, SOD1, SOD3, SORBS1, SORD, SOWAHA, SOX10, SOX17, SOX18, SOX7, SPA17, SPAG1, SPAG4, SPARCL1, SPATA18, SPOCK2, SPP1, SPRING1, SPRY1, SPRY2, SPRYD3, SPRYD4, SQSTM1, SRARP, SRC, SRCAP, SREBF1, SRL, SRPK1, SRR, SRSF3, SRSF7, SRXN1, SS18L1, ST6GALNAC4, STAC2, STAMBPL1, STARD5, STAU2, STIP1, STK39, STX19, STX3, STXBP6, SULF1, SULF2, SV2B, SVBP, SVEP1, SYN1, SYN2, SYNE3, SYNM, SYP, SYT13, TACO1, TBC1D10C, TBC1D13, TBC1D24, TBC1D2B, TCEAL2, TCEAL7, TCF7L2, TCN2, TCTA, TDO2, TDRD10, TDRD5, TEK, TENT4B, TESC, TF, TFAP2A, TFAP2B, TGFB3, TGFBI, TGFBR2, THAP12, THBS1, THBS4, THSD7B, THY1, TIMELESS, TIMP3, TINAGL1, TKT, TLCD1, TLCD3B, TLE2, TLE4, TLR10, TM6SF2, TMEM100, TMEM119, TMEM158, TMEM181, TMEM208, TMEM237, TMEM273, TMEM37, TMEM63B, TMEM88, TMOD1, TMPRSS3, TMPRSS6, TMT1A, TNFAIP1, TNFRSF13B, TNFSF12, TNFSF4, TNMD, TNS1, TNS2, TOMM34, TPD52, TPD52L2, TPPP3, TPRG1, TRAF3IP3, TRAF7, TRARG1, TRAT1, TRIM6, TRPS1, TSC22D1, TSC22D3, TSFM, TSHZ2, TSPAN32, TSPAN7, TTC3, TTPAL, TUBA1A, TUBB3, TUBG1, TUSC1, TWIST2, TXNIP, UBASH3A, UBE2F, UBE2I, UBE3C, UBFD1, UBN1, UCP2, UGDH, UNC5B, UNG, UQCRB, USP13, USP5, USP7, UTP23, VAC14, VAMP5, VAV2, VDR, VIT, VMA12, VMA21, VMP1, VPREB3, VPS37A, VSIG2, VSIR, VTCN1, VWF, WFDC3, WNK4, WNT10A, WNT2, WNT3, WWP1, XPO5, XPO6, XXYLT1, YARS1, YPEL1, YPEL4, YWHAZ, ZAP70, ZBED1, ZBTB16, ZBTB20, ZC2HC1C, ZCCHC24, ZDHHC9, ZFHX3, ZFP36, ZFP36L1, ZFP36L2, ZFP37, ZKSCAN2, ZNF213, ZNF217, ZNF266, ZNF365, ZNF366, ZNF423, ZNF512, ZNF629, ZNF667, ZNF689, ZNF764, ZNF830, ZNF831, ZRANB2, ZSCAN5A
